Paper: PMC13639433
Source: Rummagene, which extracts columns of genes from supplementary tables. Genes are given as human symbols even where the study used another organism, and not in the table's order.

Column: v1.xml-Table_1-Abbreviation
Genes (7): SRGN, PIP, CDSN, GLRX5, TPT1, ASAH1, DCX
